Paper: PMC7814040
Source: Rummagene, which extracts columns of genes from supplementary tables. Genes are given as human symbols even where the study used another organism, and not in the table's order.

Column: 41467_2020_20696_MOESM9_ESM.xlsx-Fig_2_g-Gene_id
Genes (46): GZMA, TNFRSF8, TOX, CD40LG, BACH2, CCL20, AKT3, PDE5A, TNFSF4, KLF2, TMEM131L, FAS, CTLA4, TMEM161A, TCF4, LCP1, TOX2, CYRIB, CD80, ADA, PYCARD, AP3D1, LEF1, LAG3, EOMES, CD55, NFIL3, AIF1, TNF, TCF7, SOS1, TNFRSF9, CSF1, ZEB1, CD27, CD83, IL5, PDCD1, IFNG, TIGIT, IL7R, S1PR1, NR4A3, BCL6, CXCR3, ITGB7

Column: 41467_2020_20696_MOESM9_ESM.xlsx-Fig_3e-Unnamed_0
Genes (16): IL2, CCL17, IL17A, CXCL9, CCL1, CXCL8, IL4, IL10, CXCL1, CCL20, IL6, CXCL11, CCL11, CCL4, CXCL10, CCL3

Column: 41467_2020_20696_MOESM9_ESM.xlsx-Fig_4i-Unnamed_0
Genes (8): CXCL10, CCL5, CCL1, CCL3, CXCL1, CXCL8, IL2, CCL11

Column: 41467_2020_20696_MOESM9_ESM.xlsx-Fig_5_b-gene_id
Genes (1023): DNAJB13, AIRE, ANK3, MRC2, EFHD1, CENPS, GPR27, TAMALIN, ZNF883, DOCK7, CUX2, DACT1, TNC, JHY, CRYGN, KDM5D, CLEC18B, PLS3, TOX2, WBP2NL, ZNF677, UBE2T, GABBR1, TLDC2, GJC1, ZNF853, ESCO2, VDR, CDH20, RAP1GAP2, RHD, RECQL4, HEBP1, BANK1, CCDC74B, VSIG2, HLX, TPGS2, MAGI1, SNN, RGS16, NR4A2, GRIN3A, GOLGA6L9, TEDC2, GPR155, SRPX, NUTM2F, NDN, BTBD3, CLYBL, CFAP251, B4GALNT4, CCDC34, ELAPOR2, ZSWIM5, CYP27A1, OTUD1, LAMB3, FES, MICALL2, LY9, CD79A, TTLL7, DUSP2, EOMES, ZC2HC1A, AKAP3, HSPA4L, LCT, TLR6, PATJ, ASF1B, CDKN2B, B3GALT2, FAM171B, KLHDC8B, MB, ITGA6, OR56B2, MRPS24, RIPOR2, PLEC, NT5C1A, SMPD3, SLC2A14, TSPAN18, TNFSF13B, KLHDC7B, PRRT2, C1orf162, PRTFDC1, TCF7, TMEM38B, ZNF829, PCSK4, POLE2, BST1, NRBP2, HES4, SLC8A1, LIMA1, CDC42BPG, PLAG1, CDC20B, ZNF516, TMEM217, LOC102724023, NPM2, TLR2, GALNT12, TCF4, CCR10, HECTD2, DENND5B, LAMA3, B4GALNT1, TLCD3B, NEIL1, IRS1, TTC22, SLC44A1, HS3ST3B1, MYO3B, FGFR4, SLC35F3, ARL17A, HPGDS, SIX4, IL26, TLR5, KIFC1, ARHGAP28, ASPNAT, CRPPA, CEP55, IL6ST, DMTN, DDIT4L, LRRC17, ROBO1, EPHX1, TNXB, CKLF, ZNF607, CENPU, CDKN3, MXI1, PLEKHN1, FAM171A1, SYCP2L, IFIT2, PPFIBP2, OCLN, PRR11, IL5, IGF1R, CTDSPL, LIAT1, TMSB4Y, ALOX5, KIR2DS4, SIGLEC12, MGAT3, P2RY14, HAGHL, ZNF793, CACNA1I, APOL4, ZNF215, DNAH6, HPSE, HMGN5, PLXDC2, NUAK2, AXIN2, KIAA0513, H3C6, MX2, NEURL3, DOCK9, CATSPERE, MYH6, OVGP1, GOLGA8T, ZNF879, ALDH5A1, EPB41L2, PERM1, SERINC5, CD9, CDHR1, EML5, EPHA4, VIPR1, LDHD, FAM90A1, CCDC180, LILRB1, MX1, CKS2, EMP1, HNF1B, IGSF11, SLC39A14, KRT72, CAVIN1, ARRDC4, CHD5, PLEKHH2, PATL2, TLR1, FAM131B, POU4F1, NCAPG, ZFP57, ZNF528, FGD4, VSIG1, KCNJ11, AQP3, ZNF541, ARRDC5, PIK3IP1, RBM43, LEF1, AUNIP, IGFBP5, IGFBP2, SEMA6C, TNFRSF25, HDAC9, B4GALNT3, NHSL2, PAX8, CD93, OSBPL6, LPAR3, KLRC2, RBMS3, CABLES1, GOLGA6L10, PALLD, IGFBP7, SYT15B, TLR4, NRP1, RNF17, NOSTRIN, MCM10, CDK1, H2AC6, MYLK4, SH2D3A, LYRM9, DDX4, ARMC9, GALNT3, STC2, DEPDC7, SCAMP5, APOD, TG, RTL6, RUSC2, SLC35D2, FAM13A, SYNE2, KREMEN1, PTPN3, GZMA, CCDC106, RHOU, RMI1, KIF4A, ANPEP, CAMK1D, LIPC, RIBC2, NEIL3, DIAPH3, RGPD6, FOXJ1, PHYHIP, GNB4, GOLIM4, APBA1, CD8B2, PLCL1, IFNLR1, ENPEP, H4C16, ITGAD, KLRG1, CLU, CLSTN2, DISC1, PTPN20, LGALS3, AK6, LRATD2, IL7R, CHD7, CIT, PLEKHA5, CCDC198, SDR42E1, PICK1, CCDC74A, CAPN12, KLF7, IGF2BP3, FGF11, QPRT, THBS3, IL3, BUB1, IL13, FCRL3, RAB13, BNIPL, REG4, CYSLTR2, ARHGEF4, MAOA, ZNF418, DTL, HASPIN, GOLGA8N, HLA-DQB1, WDHD1, CRACR2B, SLC5A5, SDSL, RAB19, ALX4, ZBTB10, LRRN2, GSTM1, PTPN13, DSEL, MT1F, IRS4, ITGAX, WDR41, TNFRSF9, GGH, L3HYPDH, SORT1, INHBA, JMY, RASA3, CCDC80, ANKRD29, RUMY3, KCNJ13, SCRN1, SPNS2, CENPP, NBPF1, FBXO43, CNTNAP1, NBPF15, ZNF585A, LRP1, SLC22A31, PHKA1, DTHD1, CITED4, NPTX1, HSF4, TMIGD2, GPRASP1, CAPN5, FXYD2, GGTA1, PSMC3IP, ATG9B, MKRN3, TJP3, DOCK5, ELAPOR1, ULBP2, TSPAN2, GINS4, CRTAM, AMPH, LMNTD2, FOS, ZNF395, ZFP28, ADCY1, IGSF9B, GCNT4, FGFBP2, NAPRT, DUSP1, CD6, TANC2, NCAM2, WDSUB1, COCH, CEL, LOXL2, CENPH, XKR3, SIGLEC6, CPT1B, ZNF585B, MUC1, DECR2, DOCK1, LGALS3BP, GFPT2, CCL13, NLGN4Y, EPB41L3, RAPGEF4, RBM44, FCGR2A, LYNX1, FCMR, CYP4V2, FEZ1, KLRB1, SLC2A8, CDH2, WLS, IL4I1, TMPRSS4, AR, IQCJ-SCHIP1, IL24, ASNS, STYK1, NUTM2E, L1CAM, RASGEF1A, ZNF737, ILDR2, ENPP3, MCAM, NINL, HLA-DOB, ARVCF, IL7, TBX6, APBA2, TYMS, GRAMD1A, TP53INP1, CBLN3, LHX9, MYOM1, RPS4Y2, PLA1A, PDE4DIP, KIAA1217, CAPN3, RASGRF2, FRK, SCARF2, PRELID3A, CDC6, SCN4B, CHAC1, S1PR1, PLEKHA4, GOLGA8Q, CPQ, PDE8B, GUCY1B1, OSBPL5, WNT1, IER3, STMN1, SPON1, SLC18A2, OBSCN, GBP6, DPEP2, MEOX1, HELLS, PTGDS, SLC25A29, CPM, PNRC1, MAP3K7CL, KLRC1, CD27, MBOAT4, CRMP1, CDH23, JAML, LYPD3, EIF4EBP3, PAX9, TOP1MT, ZFP14, BCAR3, SYT15, RASGRP3, ARHGEF11, IGLON5, TTC21A, SPOCK2, HS3ST3A1, CADM1, SBK1, FLT3LG, IRF8, ZSCAN23, FABP5, RPL39L, BTLA, PLPPR2, TMEM150A, WT1, WNT10B, LRRC20, RRAGD, ZNF540, CYRIA, NLRP2, ASPM, FOSB, SIM1, KRT2, CFAP97D2, MELTF, AK5, ESR1, NDRG2, PHLDB1, NID2, CDO1, RPS4Y1, LOC102724159, RCN3, KIF23, SERTAD1, PXDC1, MYO6, CETP, ZFY, NOS3, GAD1, EPDR1, EVI5, CYB561, EGLN3, PLA2G4A, ZNF439, HSPA6, CYP2E1, CCL3, UBE2C, COX6B2, INKA2, ENOX1, MUC4, RIMS2, F11R, ERBB3, LDLRAP1, ANO9, PI16, XCL1, ZNF573, MND1, PLA2G4C, OLIG3, DNAAF11, SCN2A, NHERF2, HEATR3, ENPP6, FMN1, NCR1, DNAJC12, PDZD4, FNDC11, TAFA1, SPEG, SULT1B1, JAG1, ATP12A, PLEKHB1, SRGAP3, RASGEF1B, CARNS1, MYH3, EVC, HLA-DQB2, NUF2, NRIP3, SYNJ2BP, KIR2DL4, RPS6KA2, ALS2CL, CCR7, SPIRE1, MNX1, MPP7, TLE1, PNMA3, NKD2, NUTM2G, PER3, TPMT, NETO2, GPAT3, HES7, GUCY1A1, HAAO, FHAD1, HSPB8, ARMH1, ZNF214, HOOK1, PSMA8, KLRD1, LGALS9B, LTK, CDC25A, PTGS1, NPIPA7, CRISPLD1, IFI27, PCP2, ZSCAN18, NKPD1, MCTP2, SPTBN5, CKAP2L, SETBP1, LYPD6B, CDK18, USP9Y, LOC102724428, IRF7, KIF14, CIMAP1B, NPTXR, FUT7, CENPA, HK3, CDC45, CENPW, NCR3LG1, HORMAD2, RAD54L, SCML4, ZWINT, TNK1, JUP, PDLIM4, BCAN, SMIM38, ST8SIA1, PARD3, LRP12, MYLK, HDC, KCNQ5, PLEKHA7, TCEA3, SIK1, LGMN, LRRCC1, MARVELD1, ZNF571, RIC3, PTGS2, P2RY1, SPC25, CDH1, IGFBP4, BACE2, CCL4, UBE2E2, CHAF1B, IFIT5, AMY2B, CELSR3, PXDN, OR52N4, GPR150, FCGR3A, PKD1L3, IPCEF1, RTN4IP1, CABP4, ZNF69, KLF3, CD248, DBNDD1, NR5A2, NCF2, SSTR3, SPINK2, TMEM63A, USP53, TSPYL5, PBLD, CALCRL, PELI2, PDE7B, MELK, NEK2, DSCC1, FRMD6, RUMY1, CCDC144A, ROR2, GRB10, TYMP, CHRNA6, PITX2, LPIN3, CD38, NEO1, MT1X, CHST1, DOCK3, NCS1, MYOF, IER5L, TTC16, PROK2, C13orf46, WFIKKN1, RAB27B, GTSF1, TNS1, EPB41L4A, SESN3, TINAG, TRIM74, CFP, SMTNL1, GARIN1A, TMEM191B, KLF2, PIK3R3, GJB6, DDX3Y, IFITM10, BAIAP3, EXO1, CENPM, PNPLA7, CD101, IFI44L, SLC12A8, CLSPN, CXCL10, SLC26A11, USP13, SAMD14, GNAO1, SHISAL2A, SGSH, NELL2, CREB3L3, MYO7A, DYNC2I2, GLCE, NECAB3, IFNG, CFD, SLC2A9, PRKAG2, HKDC1, TDRD7, MIIP, SIGLEC9, TSKS, BACH2, FAM178B, TNFRSF8, EPHB4, NT5E, CUBN, CCL1, TMEM121, ZNF429, VCAM1, TUB, PPFIA3, CNTLN, MMP11, LZTFL1, RGS18, ZNF154, BICC1, CLIC6, ULBP3, STARD13, LAMA2, TSGA10, MYO1D, CYP2D6, ZNF880, MAN1C1, MYBL2, TWIST1, ZNF506, SNX32, USP43, VWA5A, CTSW, MEGF6, CLIC3, DDR1, BCL2L15, SESTD1, BCAR1, FCGBP, FAM153A, GPR146, MTSS1, ITGA11, CFAP92, JAKMIP2, CCNB1, CES3, DST, IRX3, RIMKLB, BMERB1, LMTK3, BEAN1, DLG5, DIP2C, TRIP13, CPNE2, MOG, HMMR, TMEM9, LGALS9C, SIX1, SORL1, ENTPD1, TSPAN15, PCLAF, PCSK5, TLE2, UTY, LRRC37A2, TNNT3, CACNA1D, ZNF396, ZNF329, DRP2, BIRC5, ODAPH, CTHRC1, SBF2, CCDC30, ALPK1, ZNF257, ZMAT1, C1orf21, SMIM24, DSCAML1, FBXO39, ZNF799, PPP1R13L, ZFR2, IL9R, LYZ, PMEL, PLD1, ORC6, SLC15A3, LRRC27, RFC3, COLQ, NET1, CACNA1F, DRC2, BICDL2, GNG4, RALGPS2, PTGDR2, FMOD, CBFA2T3, PCSK6, REXO5, SLCO3A1, ARHGAP8, KLHL29, NPIPB4, XAF1, PBK, GAS6, PLAUR, CSF2, TNS3, SASH1, PDGFA, B3GNT5, ANXA8, FAM110C, ZC3H12C, TIE1, KIFC3, TPM1, MBOAT2, KCNT1, ZDBF2, PKIB, KRT73, BUB1B, GPA33, FCGRT, CENPE, DRC8, WDR86, ZBED8, ZNF629, ZNF578, RAB40B, CARD14, NSG1, OPLAH, SELL, TXNIP, SUSD4, APOBEC3B, FCER1G, CCDC15, GFOD1, RNASE6, OTUD7A, COL18A1, PCGF2, C8orf88, LPCAT2, ZNG1F, EFHC2, EFEMP2, REM2, LIMS2, ANKEF1, SCML1, TMOD2, VEGFA, NLGN2, NME4, PCMTD2, DDX60, SKA3, RUFY4, NPTX2, ZNF93, TTK, IFIT1, UNC13B, PLEKHG5, RUMY2, S100B, EGR1, C4BPB, DACT2, USP18, KISS1R, WASHC1, NOXA1, TICRR, TMTC2, IL4, PCDH12, EIF1AY, BRCA1, GAL3ST4, SNX22, TMEM163, TMEM44, TBC1D16, ZNF256, TBXA2R, COL6A3, CHST2, KCNK1, DAPK2, NCKAP5L, CCL23, SUN3, IL23R, NPAS3, PPARG, DMRT2, SMAD1, ZNF595, GALNT8, JCAD, COL1A1, PLAC8, SKAP2, PTPRO, ZNF502, MGST2, EVA1C, ARHGAP31, ZNF470, SSTR1, PDE1C, CYP1A1, FBXL16, TENT5A, PADI4, AMIGO1, RAB6B, RTN4R, STRIP2, LILRB3, TREML2, TAP2, CYBRD1, IFI44, FBXL8

Column: 41467_2020_20696_MOESM9_ESM.xlsx-Fig_5_e-Gene_id
Genes (57): S1PR4, NCK2, TCF4, BCL11B, PNP, POU6F1, RIPOR2, SLC11A1, RRN3, NR4A3, CD27, ITGB7, IL7, LEF1, LAX1, CD38, ENTPD1, SELL, BACH2, BAK1, PEA15, CXCR4, NFIL3, RASGRP1, CD247, AKT3, S1PR1, CASP3, CXCR3, FOXP3, CCL20, CD55, ITK, CTLA4, DUSP10, CCR7, SOS1, TLR6, DDIAS, FASLG, KLRG1, BCL6, HFE, IKZF2, CD244, RPS3, EGR3, HTRA2, TNFRSF9, ADA, TMEM131L, TOX2, CD83, IL7R, TCF7, KLF2, EOMES

Column: 41467_2020_20696_MOESM9_ESM.xlsx-Fig_5_f-Unnamed_0
Genes (14): AKT3, IKZF2, BCL6, POU6F1, DRD2, LEF1, CASP3, CD83, TCF7, TNFRSF9, ITGB7, NR4A3, ADCY1, KLRG1

Column: 41467_2020_20696_MOESM9_ESM.xlsx-Fig_10b_7days-gene_id
Genes (609): ZBTB4, SLC67A1, NCR1, FUCA2, ABTB3, ARMCX6, ZNF234, TRABD2A, SYTL3, LAMA2, P2RX7, LIPC, SLFN5, HOMER2, PTGFRN, CYB5A, HAVCR2, CLEC12A, GIMAP7, ABCG1, ARHGEF38, ZNF683, MB21D2, CCR5, CASTOR2, ZNF264, UBASH3A, TSHZ2, PAQR6, GOLGA7B, PTPN13, PLCL1, CCDC30, KIFC3, OPTN, OCIAD2, RHOU, RASA3, SLFN12L, DUSP4, TBC1D3E, TCF7, TNFRSF18, PRF1, ETV1, IER3, SACK1E, GPRIN3, PODNL1, DUSP28, CMPK2, CRYBG2, STC2, TSNAXIP1, RTN4R, MISP, ACTN1, YJEFN3, CD40LG, DAB2IP, LACTB2, GSTP1, RNF125, BATF3, AGGF1, TMEM106B, SLC18B1, NOTUM, GPSM1, ATP8B2, GIMAP4, DENND5A, KCND1, MITF, VDR, KCNN4, SUSD1, PDZD7, ABCA3, TC2N, LY6E, COL27A1, RGS20, RASGRF2, SEMA6A, ZFYVE28, EPB41L4A, SIGIRR, CRISPLD2, ABHD10, TMEM204, TNFSF11, GZMH, RDX, CCDC78, HELB, CIB3, HRH2, ZBTB42, ARHGAP22, ARRB1, DNAAF8, BCL11B, UTS2R, CD28, GGT7, MKS1, IL2RB, PSTPIP1, EVC, TCAF2, AHNAK, GLIPR2, DIXDC1, SOX30, KCNA3, NAP1L5, CLIC5, GNG8, NKG7, IMPG1, TEX30, NOMO3, GZMB, RIN3, EGR1, PDLIM4, AMER1, NEIL1, MPZL2, MRC2, PRRX1, TCEAL8, TREX2, GAL3ST4, MEX3A, KIF21A, PLAGL1, RDH10, DYSF, SPRY1, RPP25, IL10, CSF2, PLCB1, INSRR, KLHDC7A, LAG3, RIPK3, JAK3, ZNF813, SCGB1A1, ERFL, ITGA5, ARMCX3, COL12A1, CTNNA1, LRRC37A, EPSTI1, ITM2A, POGLUT2, PLP2, SCO2, CFH, FBXO25, RAB37, CD4, ELK3, GNG4, CCR2, CCND2, ZNF225, DDO, CASP10, ADAP1, MPP1, HLX, SPATS2L, CES4A, ITGA3, ZNF829, PTGER3, ZNF354C, BCAR3, EXO5, DLEC1, ETFBKMT, ICOS, IL32, ZEB2, CASP4, CNKSR1, PCBP4, ANXA2, ARL4C, SMAD7, ITPRIPL2, ASB16, ABCA12, B3GNT8, CSF1, ABCA2, EPAS1, DPP4, HAS3, PCDH12, STAT4, EFCAB5, ANTXR2, TP53INP1, HIPK2, VANGL1, TNFRSF4, ANXA1, GGT6, NDRG1, IL12RB2, FAM186B, RNF130, LOC122526780, PYHIN1, TNFRSF11A, PCBD1, ABCG2, RORA, PPP1R3B, PLEKHG3, CST7, CD300H, S100A10, CFAP45, ACRBP, IGSF9B, SCML4, OTOF, MYO1A, KLF9, GIMAP6, CD2, IFITM1, CRIM1, IDNK, C1orf53, SUPT3H, CTLA4, CD3D, NIBAN2, SMOX, HSD3B7, TNFRSF9, DNAJA4, RAD9B, CAPN14, TTC39B, PWWP2B, EPB41L2, PNPLA7, LAYN, FZD6, CDCP1, ISX, RNF175, FNDC11, FCGRT, CRYL1, AMN, SOCS3, CD44, SYNGR1, EGLN3, AKT3, CRB3, LGALS1, KLRK1, MAFB, LINGO3, KCNK6, ELAPOR1, CCL4, RAB3D, SH3YL1, EOMES, LOC400499, PECAM1, LTBP3, LOC102724560, S100A6, ZSCAN16, CASS4, ZNF74, NAT1, HNRNPLL, FZD2, CCR4, ZNF84, IRAK3, FBXL13, PTMS, HPGD, GATA3, C1RL, CTHRC1, TBC1D4, BHLHE40, BMAL2, CCRL2, ADGRE2, ACP5, PIK3R5, POGLUT3, HBEGF, SLC14A1, HERC6, CPM, PDE6G, MTCP1, CYSLTR1, SH2D2A, FOSL2, REPS2, IDUA, LIF, DOK2, CCR1, MX1, KRT7, PIK3R3, SPSB1, NCAM1, ANK3, ERLN, ATRN, TNS1, DRD4, ASAH2B, ZNF699, ALKBH6, KIR2DL4, PPP1R14D, ZNF565, LBH, TPM1, PDCD1, FGFR1, DUSP6, TMEM185B, SLFN13, FGL2, CDYL2, ACVR1, DRP2, NR5A2, BCAR1, RBPMS, THBS4, SNX24, FYB1, C17orf78, SDR42E1, CEP170B, CD59, IRF4, ZNF726, PPT2, PTGER2, RORC, LAT, CTIF, CTBP2, CELSR1, GALNT3, TMTC1, TBX21, GPR19, TTC34, TIGIT, GPAT3, H2BC7, TRIM55, GBP3, PRKCH, CTSO, SMC1B, ZC3H12C, UNC13D, CD3G, IFI27L2, CD3E, ZNF75A, SNTG1, KRT86, PCSK4, LYG1, SV2A, CNIH2, TMA7B, EIF5AL1, CATSPERH, HOXB2, IMPACT, FRMD4B, HPSE, CC2D2B, TMEM45B, ZNF211, ATF7-NPFF, CAPN5, CACNA2D4, AOAH, IRAK2, CD8A, SCN3A, CYB561, SLC16A3, CD5, AMIGO2, CTSB, OAS3, ETV7, DDX60L, RUNX2, HRH1, PDE7B, CAPN3, TRIM49B, PERP, GABRA5, GBP2, EIF4E3, B3GALT4, MYO10, GZMK, CXCL9, SERPINH1, TP73, TTC28, RBM47, PTPRM, EXT1, CAPN2, FOXP2, HDGFL3, ERV3-1, U2AF1, MAPK8IP1, FBXO44, SLC12A7, SLFN12, KCNA2, RBBP9, PCDHB16, TTC39C, SPOCK2, HAPLN3, ITK, TNFRSF1B, HAVCR1, MSR1, RPS10, SFXN3, CATSPER2, CD7, IL22, DNASE1L3, CD6, ITGA2, AKAP7, CRTC3, H2AJ, PARP14, LDLRAD4, SKAP1, MYT1, CALD1, RNF157, MXD1, DGKI, BBS2, ZNF880, LEPR, CPOX, BCAN, S100A4, ZDHHC11, SAMD13, IL1B, MYO6, FBXO32, ATXN1, RAB11FIP5, PLEKHB1, PHLDA1, PMFBP1, RBMS1, GPHRA, DNAAF9, NTRK1, GRAMD1B, BOLA1, CORT, DCDC2B, CCDC192, ANKRD9, BOLA2B, WFIKKN1, SLA, DLG3, SAMD3, IFNG, AQP3, CPXM1, AGAP1, MARVELD2, GNLY, TNFSF8, ZIK1, HERC5, CDH1, ZNF530, ZFP82, GPR171, ANTXR1, ADM5, RFLNB, CXCR3, LRP6, GPR15, CACFD1, MAF, COL7A1, PDE6C, IL2RA, NPIPB13, HBB, METTL27, AZIN2, IL3, TUFT1, SPNS2, SMIM10L2A, NICOL1, SYNE4, SMIM22, TMIE, SPACA3, BIVM, FSCN2, ANKRD55, SCN3B, THEMIS, STON2, SLC35E4, RPH3AL, SLC6A8, DYNLT2B, SPNS1, EIF4EBP1, GBP5, GABARAPL1, CD96, TMEM145, SRGAP3, TMEM150A, ADGRA2, GYPC, ENAH, ANKFN1, FOSB, SLC25A24, FURIN, TNIK, CAMK4, RYR1, FCER1G, ZNF730, CD8B, FAM13A, EFNA1, FADS1, TBX19, PLCD1, CCL3, TRAT1, C1QL4, PEAK3, SERF2, MICAL2, MAL, CD276, GIMAP5, RAB27A, TSPAN15, S100A9, SMIM3, TOGARAM2, FASLG, CNPY2, KLRC4, S100A11, MISP3, RASA4B, STING1, TP53BP2, PRRG4, RTL8C, F2R, EIF3CL, GNA15, JAML

Column: 41467_2020_20696_MOESM9_ESM.xlsx-Fig_10b_7days-gene_name
Genes (616): NPIPB13, CPXM1, AKAP7, IMPACT, PCDHB16, UNC13D, LACTB2, PEAK3, DDO, ACP5, ATRN, AQP3, EVC, CTBP2, CRIM1, AHNAK, LAT, ZNF530, CD2, ITGA2, CRB3, DUSP4, CRTC3, TBX19, LBH, MAL, CCR5, DLEC1, MT-CO2, CTSO, ARMCX6, HOMER2, ANXA1, FBXO25, SFXN3, TTC39C, CTNNA1, DRP2, PRRX1, ACVR1, HAVCR2, SV2A, HLX, MYO6, ACTN1, FOXP2, MXD1, CASP10, EIF5AL1, MYO1A, CSF2, MRC2, PDE7B, COL12A1, IRAK3, ZFYVE28, NR5A2, RNF157, MT-ND4L, ANKRD55, EPB41L2, SLC67A1, MKS1, MT-CYB, HPGD, SIGIRR, ZNF683, MB21D2, RPP25, TP53INP1, SEMA6A, CCR4, TC2N, EGLN3, ERV3-1, MPZL2, MARVELD2, MT-CO1, PRRG4, KIR2DL4, IGSF9B, ZNF84, CEP170B, BCAN, GPR171, CFAP45, PTGFRN, ETV7, PECAM1, NOTUM, UBASH3A, WFIKKN1, FZD2, AZIN2, VDR, CCL4, PIK3R3, CAPN5, ITM2A, CNIH2, ZEB2, SMC1B, TUFT1, ARHGAP22, ABHD10, PODNL1, SYNGR1, RASA4B, ICOS, CC2D2B, MT-ND3, ELK3, HAPLN3, JAML, NICOL1, SAMD3, VANGL1, TOGARAM2, LTBP3, GPAT3, S100A11, METTL27, RPH3AL, DCDC2B, EFNA1, OPTN, NKG7, CD40LG, ENAH, IL1B, SPATS2L, STC2, NEIL1, PCDH12, CCDC78, TRIM49B, NTRK1, PDLIM4, HBEGF, GIMAP5, SLFN12L, CDYL2, SLFN13, TEX30, ADM5, RAB27A, CCRL2, FURIN, GIMAP6, RIPK3, RDX, GBP3, CATSPERH, B3GALT4, HDGFL3, HERC5, ZBTB42, IFITM1, PTMS, LDLRAD4, COL7A1, RAD9B, GNLY, LYG1, GALNT3, GABRA5, TBX21, CRYL1, PTPN13, LINGO3, SCO2, MYO10, LRP6, LAYN, IL2RB, PDCD1, CD3E, KCNA3, SYTL3, IL3, FOSB, ATXN1, GYPC, ZNF211, COL27A1, KRT7, RASA3, ETFBKMT, NAT1, KCNA2, GBP5, IFI27L2, PYHIN1, ANXA2, S100A10, C1RL, DUSP28, SLFN5, U2AF1, GSTP1, HELB, GATA3, ACRBP, SPSB1, CFH, ZSCAN16, PPP1R3B, PERP, LEPR, ANKRD9, TSNAXIP1, HOXB2, ABTB3, CD7, IL32, RORC, ITPRIPL2, BBS2, SLC35E4, SLC6A8, CATSPER2, KLRC4, KLF9, BCAR1, CXCL9, ITGA5, TCAF2, THBS4, CDCP1, NOMO3, ADGRA2, CD276, CMPK2, SPACA3, TIGIT, TNS1, JAK3, SERPINH1, IDUA, AKT3, MT-ATP6, ABCG2, EPSTI1, CTLA4, BOLA1, CCDC39, TSPAN15, CAMK4, LY6E, GPHRA, MPP1, TBC1D4, MAFB, FYB1, SMIM22, CD6, CPM, FNDC11, DENND5A, FCGRT, ITK, PHLDA1, NCR1, SPNS1, MT-ND4, ZNF74, INSRR, CLIC5, SCN3B, GPR19, PLCB1, TNFRSF9, MT-ND1, CALD1, FSCN2, PTPRM, MICAL2, CD59, SMIM3, ZFP82, FOSL2, MISP, HNRNPLL, RYR1, MITF, CACNA2D4, CAPN2, SKAP1, ZNF354C, RTN4R, TNFSF8, GPR15, ASB16, CD3D, GZMB, TP53BP2, DOK2, S100A9, TRIM55, TBC1D3E, TNFSF11, HBB, BIVM, GABARAPL1, SMAD7, GIMAP4, NIBAN2, SH2D2A, BCL11B, TTC39B, ANKFN1, CCDC30, CCL3, H2AJ, ZNF813, RBPMS, ARL4C, EIF4E3, ZNF699, FAM13A, CXCR3, TMEM204, ABCA2, RAB11FIP5, PMFBP1, DUSP6, PPP1R14D, KCNK6, BOLA2B, SLC12A7, ARHGEF38, CELSR1, DGKI, B3GNT8, SDR42E1, CYB5A, S100A4, NDRG1, MISP3, AGAP1, PPT2, FZD6, RORA, CACFD1, KCND1, TMEM45B, HAS3, DNAJA4, TNFRSF11A, DRD4, CD96, OCIAD2, SRGAP3, CD28, CST7, CCR1, KLRK1, HERC6, C17orf78, STON2, KLHDC7A, KIFC3, GZMH, CRISPLD2, CD44, DLG3, PCSK4, SCML4, DDX60L, IRF4, SH3YL1, SAMD13, FGFR1, SLFN12, ABCG1, EIF3CL, ZNF565, ANK3, ZNF726, AMN, EPB41L4A, IL2RA, THEMIS, NAP1L5, SACK1E, RGS20, TNFRSF18, SCGB1A1, RTL8C, CYB561, PTGER3, IER3, FGL2, ZNF730, SOX30, TPM1, DAB2IP, DIXDC1, CPOX, AOAH, TCF7, EFCAB5, TCEAL8, PARP14, DNAAF8, ALKBH6, CD4, SCN3A, PSTPIP1, TRABD2A, CASP4, SLC18B1, ZNF829, RNF175, ZIK1, PNPLA7, SERF2, EXT1, SNTG1, C1orf53, FCER1G, OAS3, CNKSR1, ARMCX3, MT-ND6, CDH1, SLA, KCNN4, RAB3D, RDH10, LGALS1, RHOU, EOMES, ZNF75A, CAPN3, PDZD7, KRT86, TMEM150A, HAVCR1, CCND2, GLIPR2, RASGRF2, ANTXR1, TSHZ2, YJEFN3, MAF, ASAH2B, IMPG1, REPS2, SUSD1, NCAM1, S100A6, GRAMD1B, CORT, CLEC12A, RUNX2, LIF, CTIF, MT-CO3, MT-ND5, RNF130, PAQR6, FASLG, MT-ATP8, DNAAF9, ADAP1, SLC14A1, LIPC, HRH1, P2RX7, OTOF, SPOCK2, CD5, CRYBG2, FRMD4B, ANTXR2, IL22, IFNG, FUCA2, RNF125, PCBP4, ERLN, PLCD1, TTC34, F2R, STING1, AGGF1, DYNLT2B, GAL3ST4, LAMA2, CAPN14, CNPY2, PRF1, CCDC192, TMIE, ABCA3, C1QL4, MTCP1, PIK3R5, CTSB, RFLNB, LRRC37A, TREX2, HRH2, GZMK, CD8B, MT-ND2, SNX24, DYSF, SLC16A3, FAM186B, TNFRSF1B, CES4A, BATF3, CYSLTR1, PALM2AKAP2, FBXO32, RIN3, POGLUT2, KIF21A, PDE6G, PTGER2, TMEM106B, CTHRC1, MAPK8IP1, ADGRE2, PLEKHB1, HPSE, FBXL13, GPRIN3, CD8A, GBP2, ISX, EGR1, HSD3B7, GIMAP7, CIB3, DNASE1L3, EPAS1, PLAGL1, FBXO44, AMIGO2, GGT7, ZNF880, SPNS2, TNIK, CASS4, TTC28, PWWP2B, MEX3A, PLP2, BCAR3, ITGA3, STAT4, POGLUT3, GGT6, SLC25A24, IDNK, PRKCH, DPP4, SUPT3H, ATP8B2, ZC3H12C, AMER1, EXO5, UTS2R, IRAK2, RPS10, RBM47, BMAL2, PDE6C, ARRB1, GOLGA7B, IL10, RAB37, GNG8, MYT1, HIPK2, GNG4, ZBTB4, PLEKHG3, PLCL1, RBMS1, EIF4EBP1, TRAT1, ZNF234, SYNE4, GPSM1, FADS1, BHLHE40, TNFRSF4, TP73, GNA15, PCBD1, CD3G, SMOX, ELAPOR1, SPRY1, ETV1, CASTOR2, ABCA12, SMIM10L2A, TMEM145, ZNF225, CCR2, TMEM185B, SOCS3, TMTC1, MSR1, ZNF264, ZDHHC11, IL12RB2, MX1, LAG3, CSF1, RBBP9

Column: 41467_2020_20696_MOESM9_ESM.xlsx-Fig_10b_14days-gene_id
Genes (279): IRX5, CRACR2B, RHOBTB1, CREB3L3, INHBC, UGT2B28, DUSP3, RILP, BSCL2, SBK1, NRN1, CATSPER4, EZHIP, MEX3A, ACVR2B, KCNJ14, SCRT1, TNFSF13, ZNF528, ADAMTS7, STAC3, AKAP12, L1CAM, SLC4A1, UBAP1L, THSD7B, RAB4B, TMPRSS15, ABCC11, ERMN, CRB1, RAB41, CTBP2, MCAM, PTPRM, LDB3, PRR5L, EPB41L4A, ASS1, VAT1, FADS1, PTPRF, NOMO3, ADAP1, MAP1B, KIF13A, ZNF573, PHETA1, TIGD6, STK3, MTMR7, TTC39A, IGFBP2, CDHR3, ZNF618, PALM, TNFSF15, IGLL1, RAB11FIP5, ANKRD24, SCML2, VPREB1, PARD3, SCARF2, DLG3, GIMAP5, NRIP1, MTERF2, MPEG1, KLRK1, ETV2, TGFBR3, SLC9A3, RBPMS2, TNNI2, ADTRP, ZC3H12B, CHST15, APP, EMC6, RNF130, ARID3C, GUCY1A1, ZNF154, SATB2, ARMCX5, TEX22, TMBIM4, TTLL9, GGT6, RHBDL3, CRIP3, AGBL3, UNC5CL, LEF1, OR2B6, DPF3, PCOLCE2, MAMLD1, PHYHD1, DNTT, CKB, MGAT2, ACTN3, CHPT1, UMODL1, FABP6, RAB3B, PXDN, STC2, APOBEC3H, LRP6, PDE1A, CEP170B, ADGRA3, PADI4, AEBP1, PKN3, CCDC116, TMEM191B, DIXDC1, MICALL2, PLXNB1, DNAH6, FILIP1L, RHBDF1, ACTR3C, RAG1, H2BC15, HMGN5, GLI3, PWWP2B, SLC4A10, TMEM132A, CES4A, HRH2, CASQ1, MAP3K13, EFNA3, ABI3BP, SEC14L2, SYCE1L, HBA1, ABCB6, MMRN2, IQCK, TEAD4, ITGAM, HACD4, ATG10, EVPL, SNPH, SOX6, SUMO4, LOC124906010, CACNA1I, SOCS2, VWA7, MDK, C4orf50, SORT1, ARHGEF37, MXRA7, MT1G, PPL, RASGRF1, PRX, OTUD7B, HAL, HSD3B7, ZNF606, C6orf163, EFCAB5, CPNE7, FBXO43, FAM185A, THBS1, CXorf65, SIRT4, MYL2, CCL1, TTC24, DOK1, WDR5B, FRK, ADAT3, PINK1, FCGR2A, GUCY2C, NPTXR, CPXM1, APBA1, HMOX1, MSC, RSPH14, S100A16, TNFRSF4, TNS4, CTDSPL, CILP, CNBD2, OBSCN, SLC6A8, C3AR1, GKAP1, SOX30, TNK1, CACNA1E, TEFM, SGCA, PDLIM1, ARMC12, FAM131A, LIMS2, AMOTL1, EYA4, ALDH8A1, FOXO3B, GCK, OSBPL1A, ANKHD1-EIF4EBP3, SPTBN2, RIMS2, TCAF2, TMCO4, DCHS1, PVR, PRSS21, ZC3H11C, TRAF3IP2, NEIL1, MPZL2, SPR, ZNF26, BAHCC1, SGSH, ALDH7A1, EPHB6, CMPK2, LRP5, ZNF74, ARHGEF25, MXRA8, TSPAN9, SERF1B, SIK1, PTPRN, CALHM3, SCD5, PINLYP, STK32B, ANKRD30B, EPB41L2, CRTAM, A2ML1, HCAR1, LGR5, LOC122539214, DHX32, PRDM14, IMPG1, TNS2, NTN5, MAP10, RIPK3, F5, PGBD5, SLC14A1, DCC, PCDHGB1, PCDH9, CACNG3, TOGARAM2, STEAP3, CD24, ZBED8, THSD7A, CDKL1, EIF3C

Column: 41467_2020_20696_MOESM9_ESM.xlsx-Fig_10b_14days-gene_name
Genes (281): SGCA, RASGRF1, ACTN3, ARHGEF37, FOXO3B, ACTR3C, ADAP1, STK3, VPREB1, MDK, CATSPER4, H2BC15, THSD7B, PCDHGB1, UBAP1L, TTLL9, NPTXR, CACNA1I, TTC24, SLC6A8, HMGN5, ZNF573, LRP5, RHOBTB1, TOGARAM2, S100A16, UGT2B28, THSD7A, HCAR1, GUCY2C, HMOX1, PCOLCE2, SCD5, PARD3, PRSS21, IGLL1, SOX30, AMOTL1, ETV2, MYL2, NRIP1, OTUD7B, LDB3, RAB3B, MPEG1, SCRT1, LGR5, CCDC116, ZBED8, PLXNB1, GUCY1A1, PADI4, SUMO4, MT1G, SPTBN2, FABP6, NTN5, CCL1, PINLYP, ABCC11, FAM185A, DUSP3, ANKHD1-EIF4EBP3, TNNI2, MAP3K13, CALHM3, TNS4, TNK1, ADGRA3, SIRT4, PTPRM, PINK1, PKN3, KCNJ14, SCML2, MXRA7, DOK1, PXDN, MMRN2, SOX6, CKB, FAM131A, ZC3H12B, ARHGEF25, PWWP2B, RILP, CACNG3, FCGR2A, ZNF606, RAG1, ITGAM, ADAMTS7, PGBD5, TRAF3IP2, DLG3, MAP1B, OR2B6, SLC9A3, DCC, PHYHD1, C4orf50, CTDSPL, RAB4B, SATB2, ZNF154, LEF1, SNPH, DNAH6, SBK1, MPZL2, RHBDL3, CRACR2B, TEX22, TNFRSF4, STK32B, EYA4, AKAP12, TTC39A, VWA7, UMODL1, FRK, ZNF26, CD24, ZNF528, CPNE7, ARMCX5, MAP10, CPXM1, SPR, HAL, MAMLD1, CHPT1, TEFM, PLA2G2C, CDKL1, CHST15, HRH2, C3AR1, BAHCC1, AGBL3, INHBC, ARL4AP5, RHBDF1, ZNF74, GLI3, KLRK1, ZNF618, L1CAM, RAB41, CMPK2, DCHS1, DNTT, MICALL2, LRP6, TMEM191B, ANKRD30B, SGSH, RIPK3, TMPRSS15, CDHR3, C6orf163, STEAP3, VAT1, ALDH7A1, PALM, ALDH8A1, TIGD6, SEC14L2, CNBD2, ASS1, EVPL, PVR, TGFBR3, TMEM132A, DHX32, ACVR2B, IRX5, TMBIM4, EPB41L4A, EFNA3, SLC14A1, F5, OSBPL1A, HSD3B7, PRR5L, SERF1B, PCDH9, PDLIM1, CXorf65, RBPMS2, TSPAN9, DPF3, SYCE1L, CACNA1E, IGFBP2, ATG10, FILIP1L, GGT6, EZHIP, CRIP3, CRB1, ABCB6, CREB3L3, RSPH14, MTERF2, PHETA1, SLC4A1, PDE1A, HACD4, HBA1, ARID3C, MT-ND4L, ARMC12, CILP, TEAD4, AEBP1, IQCK, FBXO43, LIMS2, TNFSF15, EPB41L2, GCK, DIXDC1, SORT1, PTPRN, TCAF2, SCARF2, TNS2, GKAP1, CES4A, PRX, SOCS2, ERMN, APBA1, EMC6, SLC4A10, MSC, CTBP2, APP, MT-ND5, ADAT3, MXRA8, NEIL1, ANKRD24, H3C2, EIF3C, MTMR7, KIF13A, TMCO4, MGAT2, GIMAP5, WDR5B, NRN1, PTPRF, EPHB6, UNC5CL, STAC3, FADS1, EFCAB5, ADTRP, CRTAM, MCAM, SIK1, TNFSF13, RNF130, OBSCN, PPL, RIMS2, PRDM14, A2ML1, BSCL2, MEX3A, CASQ1, ABI3BP, STC2, APOBEC3H, THBS1, IMPG1, CEP170B, RAB11FIP5, NOMO3

Column: 41467_2020_20696_MOESM9_ESM.xlsx-Supp_Fig_2-Unnamed_0
Genes (44): ETF1, TRMT11, BCL2L11, ITK, BAD, BAK1, CD244, TCF7, TRADD, PSEN1, NKAP, KDELR1, LGALS1, BMAL1, THY1, IFNG, PIH1D1, PRF1, LY9, TBX21, PCMT1, TMEM161A, PGAM5, AP3B1, FASLG, CSF1, RIPK1, PSME3, PTPN22, SIT1, SMARCB1, HTRA2, DDIAS, LEF1, PEMT, BCL6, KLF2, SIRT1, MCL1, POU6F1, CIAPIN1, PHF8, CASP3, LAX1

Column: 41467_2020_20696_MOESM9_ESM.xlsx-Supp_Fig_5-Unnamed_0
Genes (34): CD40LG, IMPDH2, CASP3, LCP1, SLAMF6, STAT2, IKZF3, GRB2, CD2, DNMT3A, LEF1, XBP1, TCF7, PDCD1, ADCY1, GZMA, TGFBR2, RPS6KB1, CD38, EOMES, PYCARD, HAVCR2, ITK, CTLA4, RASGRP1, BIRC2, PIK3CG, PRDM1, MKI67, CD244, TRADD, RPS3, FAS, IL4R

Column: 41467_2020_20696_MOESM9_ESM.xlsx-Supp_Fig_10-Memory
Genes (96): ENO1, GZMA, NANOS3, STAT1, CCR4, CYRIB, KLF2, KLRG1, CCL1, CCR5, PIH1D1, FASLG, NFIL3, FIGNL1, AP3B1, TOX, S1PR4, FXN, CD14, HTRA2, SIT1, LGALS3, NDUFS3, PTGS2, EGR3, S1PR1, STRADB, TNFRSF8, TNFSF4, XCL2, BATF, NFE2L2, ID3, RPS6KB1, CD247, TERT, TCF7, PSME3, SELL, MCL1, LEF1, ID2, CD2, TRADD, BAD, LAG3, POU6F1, DUSP10, CSF1, CCR7, CASP8, AKT3, DNMT3A, CD40LG, TCF7L2, TIGIT, XCL1, BIRC2, IL7R, RRN3, PRF1, SIRT1, BCL2L11, PRDM1, ITK, TNFRSF9, RIPK1, PEA15, CD80, CTLA4, CXCR3, TMEM161A, BCL2L2, HAVCR2, LCP1, CXCR4, LAX1, PGAM5, EOMES, BCL11B, SOD2, CCL4, NCK2, BMAL1, TBX21, GZMB, TCF4, BAK1, CD244, LYN, LGALS1, KLRD1, DDIAS, GPR18, IFNG, FAS
